Gene lists read by software from the paper's tables and supplementary files (Rummagene). Names were converted to human gene symbols, whatever the organism studied; row order is not kept.

Genes (46): MBD3 MBD2 GPS2 SMARCD1 DOT1L HAT1 SIN3A KMT5C TBL1X SMARCD2 KAT7 HDAC1 PHF2 CTBP1 EHMT1 SMARCC1 CHD4 KDM2A RCOR1 MTA3 CREBBP SETD2 KDM4B MTA1 HDAC2 NSD1 HDAC3 KAT6A ACTL6A NCOR2 KDM1A CHD3 SIRT3 RBBP7 RBBP4 SAP18 ZBTB33 SUDS3 KDM5A SUV39H1 MTA2 EHMT2 KMT2A TBL1XR1 EZH2 ING1
Column: 41598_2017_Article_143.nxml--Symbol
Caption: Sin3 were all down-regulated in both AUY922- and ganetespib-treated cells. As seen in Table **4**  Selected differentially expressed chromatin modifying enzymes and proteins in bladder cancer 5637 cells in response to treatment with the heat shock protein 90 inhibitors AUY922 and ganetespib (STA9090)STA9090HDAC1HDAC2HDAC3SIRT3HAT1KAT6AKAT7CREBBPKDM1AKDM2AKDM4BKDM5APHF2EHMT1EHMT2KMT2ASUV39H1SUV420H2SETD2NSD1DOT1LEZH2SMARCC1SMARCD1SMARCD2ACTL6ACHD3CHD4RBBP4RBBP7TBL1XTBL1XR1ZBTB33NCOR2GPS2SP130SDS3SIN3ASUDS3SAP18ING1RCOR1CTBP1MBD2MBD3MTA1MTA2MTA3

Paper: PMC5427839
